Gene lists read by software from the paper's tables and supplementary files (Rummagene). Names were converted to human gene symbols, whatever the organism studied; row order is not kept.

Genes (155): ABCA12, ABCD1, ABCG8, ACADM, ACER3, AIP, AKT1, ALDH3A2, ALK, AP2S1, AR, ARSA, ARSB, ASAH1, ASAH2, ATRX, B4GALNT1, BAP1, BRAF, CASR, CDC73, CDKN1A, CDKN1B, CDKN2B, CDKN2C, CERKL, CERS1, CERS2, CERS3, CERS4, CERS5, CERS6, CERT1, CLCN5, DAXX, DEGS1, DHCR7, DICER1, DIO1, DIO2, DUOX1, DUOX2, DUOXA1, DUOXA2, EBP, EGLN1, EPAS1, EPHA4, FA2H, FH, FOXE1, GAA, GALC, GALNS, GBA1, GBA2, GCM2, GLA, GLB1, GM2A, GNA11, GNAS, GNPTAB, GNPTG, GNS, GUSB, HABP2, HEXA, HEXB, HGSNAT, IDH1, IDH2, IDS, IDUA, IYD, KCNJ5, KDSR, KIF1B, LAMP2, LIPA, MANBA, MAX, MBTPS1, MDH2, MEN1, MET, MITF, MTOR, NAGLU, NAGPA, NEU1, NF1, NF2, NKX2-1, NKX2-5, NPC1, NPC2, NRAS, PAX8, PBRM1, PEX7, PHLDA3, PHYH, PIK3CA, PKHD1, PNPLA1, PSAP, PTEN, RET, RXRG, SCARB2, SDHA, SDHAF1, SDHAF2, SDHAF3, SDHAF4, SDHB, SDHC, SDHD, SECISBP2, SETD2, SGMS1, SGMS2, SGPL1, SGPP1, SGPP2, SGSH, SLC16A2, SLC25A11, SLC26A4, SLC5A5, SMPD1, SMPD3, SMPD4, SPHK1, SPHK2, SPTLC1, SPTLC2, ST3GAL5, SUMF1, TERT, TG, THRA, THRB, TMEM127, TP53, TPO, TPST2, TSC1, TSC2, TSHR, TTR, UGCG, UGT8, VHL
Column: Table1.xlsx-Feuil1-SYMBOL

Paper: PMC10196141
